Gene lists read by software from the paper's tables and supplementary files (Rummagene). Names were converted to human gene symbols, whatever the organism studied; row order is not kept.

Genes (34): EHBP1 ANXA2 MYBL2 SMARCC1 FLI1 RNF13 SPI1 ZBTB46 PAN3 BCL11B TXNIP SH3BGRL3 HOMER2 RNF220 SFMBT2 TASP1 NFIX CRKL DOP1B KCNQ5 PLXNB2 MFN2 WDR37 RAD18 PTK2 PIGB NPM1 BANP HIPK2 CRPPA AFF2 POLA2 ST6GALNAC3 CDK1
Column: 12935_2025_Article_3772.nxml-Table_5-Host_gene

Paper: PMC12038945
